Source: Rummagene, which extracts columns of genes from supplementary tables. Genes are given as human symbols even where the study used another organism, and not in the table's order.

Genes (779): ABCC1, ABCC4, ABCG2, ABI1, ABL1, ACKR2, ACKR3, ACOT12, ACSL3, ACTG2, ADH1A, ADM, ADORA2A, ADORA2B, AGO2, AGO4, AIMP2, AKT1, AKT1S1, AKT2, AKT3, ALDH1A3, ALDOA, ALK, AMOTL2, ANGPT2, APC, AR, ARG1, ARID1A, ARID1B, ARID2, ARID4A, ARID4B, ASCL1, ASH1L, ASXL2, ATF2, ATF4, ATF7IP, ATG101, ATG2B, ATG4B, ATM, ATOH1, ATOX1, ATP7A, ATR, ATRX, ATXN7, AURKA, AURKB, AXL, B2M, B4GALNT1, B4GALT1, BAD, BAX, BBC3, BCAP31, BCL2, BCL2A1, BCL2L1, BCOR, BHLHE40, BIRC3, BIRC5, BLK, BLM, BMPR1A, BMPR2, BRAF, BRCA1, BRCA2, BRIP1, BRMS1, BTK, BUB1, BUB1B, BYSL, C3AR1, CA9, CACYBP, CALML3, CARD11, CASP3, CAV1, CBX2, CCL13, CCL19, CCL2, CCL21, CCL4, CCL5, CCN1, CCN2, CCNA2, CCNB1, CCNB2, CCND1, CCND2, CCNE1, CCNE2, CCNF, CCNK, CCNT1, CCR1, CCR2, CCR4, CCR5, CCR7, CCS, CD14, CD163, CD19, CD209, CD22, CD244, CD247, CD27, CD274, CD276, CD28, CD300A, CD33, CD34, CD38, CD3D, CD3E, CD3G, CD4, CD40, CD40LG, CD44, CD47, CD53, CD6, CD68, CD80, CD84, CD86, CD8A, CD8B, CDC20, CDC25A, CDC25C, CDCA5, CDCA8, CDCP1, CDH1, CDH11, CDH5, CDK1, CDK12, CDK2, CDK4, CDK6, CDKN1A, CDKN1B, CDKN1C, CDKN2A, CEACAM1, CEACAM3, CENPA, CFLAR, CGAS, CHD8, CHEK1, CHEK2, CHMP2A, CHUK, CLOCK, CLSPN, CMKLR1, COL4A1, COL4A2, COL6A1, COL6A2, COL6A3, COP1, COX5B, CPA3, CPT2, CREB1, CREBBP, CRK, CSF1R, CSF2RA, CSF2RB, CSF3R, CTLA4, CTNNA1, CTNNB1, CTNND1, CTSW, CXCL10, CXCL11, CXCL9, CXCR2, CXCR4, CXCR6, CXXC5, CYBB, CYFIP1, DCN, DICER1, DKC1, DLL1, DLL3, DLL4, DNA2, DNMT1, DOCK1, DOCK2, DTL, DUSP1, DUSP4, DUSP6, E2F1, E2F2, EDN1, EGF, EGFR, EGLN3, EHHADH, EIF2AK3, EIF4EBP1, EIF4G1, ELOVL5, EME1, ENTPD1, ENTPD2, EOMES, EP300, EPAS1, EPC1, EPCAM, ERBB2, ERBB3, ERN1, ERO1A, ESR1, ESR2, ESRP1, ESRP2, EXO1, EZH2, FANCA, FANCD2, FANCI, FAS, FASLG, FASTKD4, FBLIM1, FBLN2, FBN1, FBXW7, FCAR, FCRL2, FEN1, FGF7, FGFBP1, FGFR1, FGFR2, FGFR3, FLT1, FLT3, FLT4, FMOD, FOLH1, FOS, FOXA1, FOXM1, FOXP1, FOXP3, FPR1, FRMD6, FSTL1, FZD1, FZD4, FZD7, FZD8, GABARAP, GABPA, GALNT3, GLI1, GLUD1, GLUD2, GLUL, GMPS, GNAI3, GNLY, GPNMB, GPT, GPX1, GRAP2, GRB7, GREM1, GRHL2, GSK3B, GSR, GSTM4, GTSE1, GZMA, GZMB, GZMH, GZMK, H2AX, HAVCR2, HCK, HDAC1, HDC, HES1, HEY1, HGF, HIF1A, HJURP, HK2, HLA-A, HLA-B, HLA-C, HLA-DQA1, HLA-DRB1, HLA-E, HMGA1, HMOX1, HRAS, HSD11B1, HSPB1, HUWE1, ICAM1, ICOS, IDH1, IDH2, IDO1, IDO2, IFNA1, IFNAR1, IFNAR2, IFNG, IFNGR2, IGF1R, IGFBP3, IKBKG, IL10, IL10RA, IL11, IL12B, IL12RB1, IL15, IL15RA, IL21R, IL22RA2, IL27RA, IL2RA, IL2RB, IL2RG, IL3RA, IL4R, IL6, IL6ST, IL7, IL7R, IL9R, INHBA, IQGAP1, IRF1, IRF3, IRF4, IRF7, ITGA1, ITGA11, ITGA5, ITGA8, ITGAL, ITGAM, ITGAV, ITGAX, ITGB1, ITGB2, ITGB3, ITGB5, ITGB6, ITGB8, ITK, ITPR1, ITPR3, JAG1, JAG2, JAK1, JAK2, JAK3, JMJD1C, JUN, JUP, KAT2B, KAT6A, KAT6B, KDM1A, KDM3B, KDM5A, KDM6A, KDR, KEAP1, KIF20A, KIF23, KIF2C, KIR2DL3, KIR2DL4, KIR2DS4, KIR3DL1, KIR3DL2, KIT, KLF5, KLK2, KLK3, KLK4, KLRB1, KLRD1, KLRG1, KLRK1, KMT2A, KMT2D, KPNA2, KRAS, KRT16, KRT17, LAG3, LAIR1, LAMA2, LAMA4, LAMB1, LAMB3, LAMC1, LAMC2, LAMTOR1, LAMTOR2, LAMTOR4, LAMTOR5, LAT, LATS1, LCK, LCN2, LDHA, LIG1, LILRB2, LIN9, LMNB1, LOX, LRRC32, LTA, LTB, LTBP1, LTBR, LY96, LYN, MAFG, MAGEC1, MAGEC2, MALL, MAML2, MAP2K1, MAP2K2, MAP3K14, MAP3K7, MAPK1, MAPK13, MAPK14, MAPK3, MAPK8, MCL1, MCM2, MCM4, MDM2, MET, MGA, MKI67, MLANA, MLH1, MLST8, MMP9, MNDA, MS4A1, MS4A2, MS4A4A, MSH2, MSLN, MST1R, MTHFD2, MTOR, MUC1, MUC16, MX1, MYB, MYBL2, MYC, MYD88, MYL9, MYOD1, MYOG, NANOG, NBL1, NCAPG, NCF1, NCF2, NCK1, NCOA2, NCOR1, NCR1, NDUFA2, NDUFB1, NEIL3, NEK2, NEUROG1, NF1, NFAM1, NFATC2, NFE2L2, NFKB1, NFKB2, NKG7, NKX3-1, NME1, NOS2, NOS3, NOTCH1, NOTCH2, NOTCH3, NOTCH4, NRAS, NSD1, NT5E, NUDT2, NUF2, OAS1, OAS2, OAS3, OSM, OSMR, P4HA2, P4HB, PA2G4, PAK2, PARD3, PARP1, PARP2, PARP3, PARVA, PAX7, PBRM1, PCLAF, PCNA, PDCD1, PDCD1LG2, PDGFB, PDGFRA, PDGFRB, PDK1, PDLIM5, PDPK1, PFKFB3, PFKP, PGF, PGK1, PHB1, PIK3CA, PIK3CB, PIK3CD, PIK3R1, PIK3R2, PIK3R3, PIK3R4, PIK3R5, PKM, PLA2G4A, PLAU, PLCB3, PLCG2, PLEK2, PLK1, PMAIP1, PNOC, POLE, POU5F1, PPAN, PRDX1, PRDX2, PRDX6, PRF1, PRIM1, PRKACA, PRKCA, PRKCB, PROM1, PSMB10, PSMB7, PSMB9, PTCH1, PTCH2, PTEN, PTGER1, PTGER2, PTGER3, PTGER4, PTGS2, PTPN6, PTPRC, RAC3, RAD51, RAD51AP1, RAD54B, RAD54L, RAF1, RASA1, RB1, RB1CC1, RBBP5, RBL1, RBX1, REL, RELB, RET, RFC2, RFC3, RFC4, RICTOR, RIMKLB, RNF111, ROCK1, ROCK2, RPA3, RPTOR, RRAGC, RRM2, RUNX1, RUNX2, RUVBL1, S100A12, SACK1A, SAV1, SDC1, SELL, SERPINB5, SERPINE1, SETD2, SF3B1, SFN, SH2D1A, SH3PXD2A, SHH, SIGLEC5, SIGLEC9, SIN3A, SIRPA, SKA1, SKIL, SKP2, SLC1A5, SLC2A1, SLC7A5, SLIT2, SLPI, SMAD7, SMC3, SMO, SMS, SNAI1, SNAI2, SOCS1, SOCS3, SOD1, SORD, SOS1, SOX2, SOX7, SPDEF, SPHK2, SPIB, SPINT1, SPINT2, SQLE, SQSTM1, SRC, SREBF1, SRM, SSRP1, STAG2, STAT1, STAT3, STAT4, STING1, STIP1, STK3, STK4, SUPT16H, SYK, TAP1, TAP2, TAPBP, TBX21, TCF7, TCL1A, TCOF1, TEAD1, TEAD2, TEK, TERF2IP, TERT, TET2, TFDP1, TGFB1, TGFB2, TGFB3, TGFBR2, TGM2, THBS1, THBS2, TIGIT, TIMELESS, TJP1, TLR3, TLR4, TMPRSS2, TNF, TNFAIP3, TNFRSF17, TNFRSF18, TNFRSF4, TNFRSF9, TNFSF11, TNFSF13B, TNFSF14, TNFSF8, TNS1, TNS4, TOP2A, TOX, TOX2, TOX3, TOX4, TP53, TP73, TPD52, TPI1, TPX2, TRAF1, TRAF6, TRAT1, TRRAP, TSPAN1, TTK, TUBG1, TXN, TXN2, TXNRD2, TYROBP, UBE2C, UBE2T, UCHL5, UGDH, VAV1, VCP, VEGFA, VEGFB, VEGFC, VEGFD, VWF, WASF2, WEE1, WNT5A, WRAP53, WWC1, WWTR1, XBP1, XRCC2, YAP1, ZAP70, ZEB1, ZMYM2
Column: MOL2-16-3587-s005.xlsx-HES1sh1_Suc_vs_Dox-Supplementary_Table_S3
Caption: knockdown xenograft tumors using the Nanostring nCounter® platform and Tumor Signaling 360™ panel (Table **S3**)  Table S3. Full list of mRNA profiling of the HES1 knockdown RD xenograft tumors using the Nanostring nCounter® platform and Tumor Signaling 360™ panel  Click here for additional data file

Paper: PMC9580881
